Paper: PMC10508058
Source: Rummagene, which extracts columns of genes from supplementary tables. Genes are given as human symbols even where the study used another organism, and not in the table's order.

Column: NIHMS1878888-supplement-2.xlsx-CLIP-seq_libs-IP
Caption: annotations relied on specific processing as judged from meta-analysis of publicly available small-RNA data (**Table S1**)
Genes (7): AGO1, AGO2, AGO3, AGO4, DGCR8, DROSHA, FBXW7

Column: NIHMS1878888-supplement-3.xlsx-agotrons_overlap_Kjems_Lai-geneName
Caption: majority of Agotrons were loci we had annotated as conventional or 5′-tailed mirtron hairpins (**Table S2**)
Genes (59): AGRN, ANKRD27, ARHGAP30, ATP13A1, BRD4, CAMSAP3, CASKIN2, CHERP, COQ8A, CPSF1, DDX27, DHPS, DNASE1L2, DOCK6, EIF2B5, ENO3, ERBB2, FBXL6, FZR1, GDI1, HDGFL2, HGS, HOOK2, HSPG2, INTS1, JUP, KHSRP, LAMA5, LMNA, LRP1, MAST1, MYH9, NELFE, NIBAN2, PFDN6, PIM3, PITRM1, PKD1, PNPT1, PPP6R1, PRPF8, PSMB10, PTCH2, REC8, REEP4, RIPOR1, RRP36, RRP9, SCYL1, SIDT2, SLC27A4, SREBF1, TBL3, TCIRG1, TRAPPC14, TRIOBP, TUFM, UBXN6, UNK

Column: NIHMS1878888-supplement-3.xlsx-agotrons_missed_Lai-geneName
Caption: majority of Agotrons were loci we had annotated as conventional or 5′-tailed mirtron hairpins (**Table S2**)
Genes (6): ADCK5, GRINA, HDAC5, IMPDH1, PIEZO1, PLXNA1

Column: NIHMS1878888-supplement-4.xlsx-Confident_novel_ssdRNA-geneName
Caption: 273 newly recognized human intron termini that generate >30 intermediate-sized RNAs with pre-miRNA-like structure (**Table S3**)
Genes (242): AAMP, AARS2, ACLY, ACTN1, ADCY7, ADGRB2, AGRN, ALAD, ALDOC, ANKRD27, ANKRD52, AP2A1, AP3D1, APBB1, ARFRP1, ARHGAP21, ARHGEF17, ARVCF, ATP13A2, BAIAP2, BRD4, CACTIN, CAD, CAMK1, CAMKK1, CAPN1, CARMIL2, CASZ1, CBX2, CCAR2, CCHCR1, CD82, CDC25B, CDK11B, CDT1, CHID1, CHRFAM7A, CHRNA7, CHTF18, CIC, CLASRP, CLK1, CLK2, CLK3, CLUH, COLGALT1, COPE, COQ8A, CORO7, CSK, DDX51, DEF8, DENND4B, DGKZ, DHX34, DHX38, DMPK, DNAJB12, DPF1, DVL2, EEIG1, EFR3B, EHBP1L1, EIF3I, EIF4G1, EPN1, ESPL1, EWSR1, FAAH, FARSA, FASN, FASTK, FBRSL1, FBXL19, FPGS, FZR1, GADD45GIP1, GALE, GAS6, GET1, GOLGA2, GOLGA8B, GOT1, GRAMD1A, GRK6, HCFC1, HDAC7, HERC2, HGS, HIRIP3, IFT140, IL27RA, INCENP, INPPL1, IQCE, ITPR3, KANK2, KAT5, KIF2C, KMT2B, LAMA5, LENG8, LPCAT1, LRRC45, LRRK1, LTBP4, LYPLA2, MAML1, MAP2K2, MAP3K6, MAPK12, MAPK8IP3, MAPKAPK3, MAST3, MCAM, MCIDAS, MCRS1, MDH2, MEGF8, MFGE8, MFSD12, MFSD2A, MIER2, MIIP, MMS19, MTMR3, MYO10, MYO1C, NAA10, NAB2, NAGA, NCAPH2, NCKAP5L, NDUFS2, NISCH, NOC2L, NOTCH3, NR1D1, NR2C2AP, NUAK2, OBSL1, P3H3, PAN2, PCNT, PCNX3, PDK2, PEX14, PFAS, PKD1, PKN1, PLA2G4B, PLEC, PLEKHA7, PLOD3, PLXNB1, PNPLA6, POLRMT, POMT2, PPAN, PPIP5K2, PPP1R37, PPP6R1, PRKCD, PRPF8, PRRC2A, PSMC4, PTCH2, PTPRU, RABAC1, RASA3, RAVER1, RECQL4, RHBDF2, RIPOR1, RMND5B, RNF220, RNF40, RPL13A, RRP7A, RTEL1, RXRA, SELENOM, SF1, SH3BP2, SH3PXD2A, SIM2, SIN3B, SKI, SLC12A4, SLC1A5, SLC26A11, SLC27A1, SLC33A2, SLC35B1, SLC37A4, SLC4A2, SLC66A1, SLC6A8, SMARCA4, SMC1A, SMPD4, SREBF1, STARD3, STRN4, SYS1, TACC3, TBC1D16, TCIRG1, TCOF1, TFDP1, THOP1, TIMM44, TMCO6, TMEM201, TMEM63A, TMSB10, TOMM40, TOMM40L, TOP3B, TRAIP, TRAPPC1, TRMT1, TRRAP, TUBG2, TUBGCP6, U2AF2, UBE2S, UBXN1, UHRF1, UNC5B, UNC93B1, VARS2, VPS28, WDFY3, WDR55, WFS1, WNK2, XRCC1, ZBTB48, ZC3H18, ZDHHC1, ZNF598

Column: NIHMS1878888-supplement-4.xlsx-known_mirtrons_intermediate_RNA-geneName
Caption: 273 newly recognized human intron termini that generate >30 intermediate-sized RNAs with pre-miRNA-like structure (**Table S3**)
Genes (74): ABCF1, ABHD16A, ACADVL, ADGRB2, ASF1B, ATG2A, BCR, CAD, CAMSAP3, CASKIN2, COASY, DDX5, DDX54, EED, EIF3C, EIF3CL, ENO1, FAM50A, FBRSL1, FRMD8, GCN1, GPR108, GRAMD1A, HLA-B, HUWE1, JAG1, KDM5C, KMT2B, LAMA5, LRP1, LRP5, MADD, MCOLN1, MGAT4B, MTMR3, MYLIP, NBEAL2, NELFE, NRBP2, NXF1, PACSIN3, PFDN6, PFKFB4, PFKM, PIEZO1, PIM3, PKD1, PLEC, PLEKHJ1, POLR2F, PPP5C, PTBP1, PTOV1, RARA, RCC1, REXO1, RMND5B, RPL10A, RUVBL2, SCRIB, SLC35H1, SMG9, SRSF2, TAOK2, TBL3, TEDC2, TESK1, TIMM10, TIMM50, TMEM179B, TMEM94, TRIM28, VASP, XRCC1
